Paper: PMC9375433
Gene lists read by software from the paper's tables and supplementary files (Rummagene). Names were converted to human gene symbols, whatever the organism studied; row order is not kept.

Column: 13073_2022_1089_MOESM2_ESM.xlsx-Table_S1-Table_S1_Cell_lineage_markers_identified_for_ADC_SCC_and_NET_cancer_subtypes
Caption: to identify new markers for each subtype (Additional file 1: Fig. S3d; Additional file **2**)  Additional file 2: Table S1. Cell lineage markers identified for ADC, SCC and NET cancer subtypes. Table S2. Differentially expressed genes during tumorigenesis. Table S3. Differentially expressed genes among normal epithelial cells, ADC-based single-lineage tumor cells and combined mixed-lineage tumor cells
Genes (742): PAG1, FCGR2A, SCUBE2, WIF1, CLIC5, PCP4L1, TDRD9, VEPH1, HSD17B6, IL36RN, FILIP1, FEZ1, KCNH3, ELAC1, STS, CTSO, DNAAF11, PGM2, ZNF85, GSTM1, STEAP4, AGMO, MACC1, ARTN, SST, NT5E, SDC3, KIF24, FRZB, DCDC2, MYBL1, HLA-DOA, ESAM, SFRP2, ABCC4, CCDC74A, ERP27, MAGEB2, HOPX, SERPINB2, HIGD1A, CGN, KRABD1, EMB, CCDC102B, THSD7A, SFTA2, CST1, CDKL2, MUC21, CPQ, AQP5, APLP1, KCNA5, SERPINB3, DISP1, SMPDL3B, SLC16A11, ATP2C2, NSMCE4A, LMNB1, RASSF9, BATF, MMP28, GBP5, SLC9A5, CADM2, C4BPA, CRYM, SGK1, PARP8, FOLR1, ARHGAP40, PSCA, UVSSA, TNFRSF14, PARM1, CTSH, JAG2, S100A5, PHGR1, TLCD3A, FBXO17, TJP3, TXNDC11, ADAMTS14, MEF2C, BTN3A1, C5, CMSS1, PRDM16, RANBP3L, CCN1, DQX1, RBFOX3, SCTR, HPSE, RARRES1, GNA14, FMN1, BMP3, EXO1, STARD5, THBS4, NPC2, GSTM3, KIF27, DOK4, TENT5C, FOLH1, SLC2A12, MMP19, SERPIND1, ANK2, FLRT3, ASRGL1, HPCA, ULBP1, CCK, IYD, TNNC1, SLC26A9, CABCOCO1, PDE1A, CLIC6, DDC, NTS, GAGE1, ITGB7, GTSF1, RFC3, CCL26, NEIL3, KCNQ1, H1-5, AKAP6, GHRL, DEMA1, SPMIP8, EGR2, PRSS16, NPTX2, PLA2G10, PEBP4, TXNRD1, ATAD2, GPR19, TSPAN4, FLRT2, ABCC3, AGER, MSLN, TNNC2, TSPAN18, LMO3, SMIM22, KCNB2, MUC15, HNRNPA1L2, CPM, PCCA, DLC1, NALF1, SOHLH1, EGFLAM, H2AC6, KCTD12, IGF2BP2, MEOX2, TSPAN33, AQP4, UNC79, MYCL, RET, TRIM22, SGMS2, COX7A1, ABCC11, RNASE1, PGAP3, DUSP9, DRC1, ICAM1, IGSF11, PIGR, ICAM4, RGL1, GDNF, CYTH3, SYTL2, MNS1, PDZD2, SLC1A1, ADM2, ATP8A2, COL11A1, SEMA5A, CTSE, ATAD3C, ANK1, GEM, IL1R1, CCND1, SLA, UNC13B, RAB38, DDX11, PPP1R17, FYCO1, RELN, ZNF93, SLC16A7, FAR2, SLC5A2, RUNX1T1, SCGN, ACHE, ADGRF5, GDA, MAGEA3, COL4A4, PRSS8, LRFN5, ZNF804A, COL4A1, BOK, EPDR1, HLA-DPA1, CHN2, OVOL1, CAPN8, SLC37A2, FHOD1, PPARGC1B, NMNAT2, HMGN2, CXCL2, GATA6, MLPH, ECM1, LUZP2, JAML, SH2D2A, SOX21, ZMYND10, PBXIP1, PLA2G1B, PPP1R3G, AAMDC, FOXA2, MAGEA1, CLIC2, PFKFB2, ELFN2, ALOX15B, CNRIP1, LRRC41, PLA2R1, RBPMS, PEX6, CKB, FAM177A1, SYT14, AMY2B, CRIP1, AQP1, KLHL14, PLAGL1, TRIM68, SOX7, C1orf116, BTN2A2, ALDH3B1, PLAAT1, GGT1, GOLT1A, HLA-DMB, CADM3, GSC, MUC1, JHY, GLIPR1, SLC24A2, COL8A1, PDE10A, PPP2R2C, CHGB, ABTB1, HR, SPOCK2, NHERF2, GJD3, SLC60A1, FGFR1, SEC11C, CRABP2, COL4A3, REEP2, CCNJL, PDCD4, NOSTRIN, SYNGR3, SLC43A3, SPTBN4, IGFBP7, H2BC12, PRKD1, PLPP4, CPSF4, NAPSA, ST6GAL2, WFDC2, IFITM1, GLB1L3, HLA-DRA, RRAD, HSPA2, PPP1R16B, TDRD10, LPAR3, HNF1B, CYP4B1, ARHGAP31, PEMT, DGAT1, CLEC11A, PTPRM, TCERG1L, KLK12, SCGB1A1, PCDH11X, ZNF844, ITGA6, HTR3B, CLEC2L, CENPI, SPDEF, COL18A1, MUCL1, MAF1, SLC1A3, CYP2C18, TGFBR3, SPATA6L, AEBP1, ADCY1, LPAR1, BTN3A2, MB21D2, WNT2B, DIP2B, TRHDE, SH3BGRL2, MTARC2, CA13, FNDC10, C14orf132, C4BPB, LZTS3, CLU, SELPLG, PRDM12, SPTLC3, FKBP5, SLAIN1, TUBA1A, HPGD, ANGPTL4, CD55, CPA1, COLEC12, TMC5, ALDH5A1, ELAVL3, CD74, ERICH3, SEMA3D, TAPT1, SPRR2E, TMEM229B, KANK4, SLC39A8, TEDC2, VDR, CD37, SHE, SYNE1, PHLDA1, TCN1, DLX2, CACFD1, SLC43A1, ST6GALNAC6, PGC, GGTLC1, CHST13, THEMIS, CYP27A1, GKAP1, ADGRL2, ZDHHC9, SRARP, TUBB3, APOBEC3A, KCTD6, BDNF, P2RY12, NCCRP1, SOX12, HLA-DMA, DTX4, ZNF253, ITGBL1, NPTXR, LGI2, MSMB, CD200, DSCC1, HLA-DPB1, ANOS1, COL6A3, KIFC3, EVA1A, ALDH3B2, PCDHGA12, VWDE, WWC2, ELAVL2, MT1E, FAM20A, AMPH, ACCS, SMO, SCGB3A2, AZGP1, CFAP90, POU4F1, ATP2B1, KIAA1549L, UGT1A6, FABP5, CEP128, HTRA3, RIBC2, GPC4, SCGB3A1, MINDY1, E2F8, SOSTDC1, C9orf152, CCNF, BST2, CXCL17, H1-4, TNFSF15, POLR2J3, AOAH, SMIM1, UNC13A, SCNN1B, SLITRK4, ATP6V0E2, SORBS1, TAFA5, NCAPH, IL7R, WIPF3, AR, CABP7, RTBDN, AK1, KCNQ2, CARTPT, CRACR2B, GALNT5, AHCYL2, ATP2B3, MARK1, CLSTN2, HAL, LGALS7, SYNPO, H4C3, GGT6, ARHGEF38, C16orf89, PLAAT2, PDE5A, PPP1R1B, H2BC11, BCAN, ME3, TRDN, ASB2, LPAR5, SMPD1, EIF1AY, MAD2L2, ISL1, CCDC68, CYP4F3, RTN1, GALNT10, GNA13, SLC4A8, DMBT1, SELENBP1, MUCL3, KCNQ3, CLIP2, CLDN2, CFAP221, PPP1R36, ZNF704, MMP15, CYYR1, SLC22A3, CLRN1, FYB1, DPP4, TAF7L, SDC4, MAP4K1, ST6GALNAC5, GGT5, PROX1, AGR3, KRT7, RPS4Y1, QRFPR, UNC80, MMP21, ABCA12, SHANK2, TSC22D3, ATP13A4, RASSF8, LCP1, TOX, NINJ2, UROS, SLC34A2, CGNL1, HLA-DOB, ENTREP1, CCDC77, ANKRD62, CH25H, JAM3, TEX30, TOR4A, CFAP92, SUSD2, ST6GALNAC1, PPP2R2B, ACTL6B, IGFBP1, CALCRL, CADPS, S1PR5, PKMYT1, SEMA3F, TMEM108, CNGB1, SLC9A9, NFIX, CYSRT1, GPR15LG, KLHL3, RND1, IL1A, RAP1GAP, KRT31, ELAVL4, SAXO6, FYN, IFI44L, CD1D, H2AC14, POFUT4, MYBPHL, GNAZ, KIF20A, ARG2, RHOU, ZNF483, SLC44A4, TMPRSS2, CAMK2B, SSTR1, S100A7, SLC4A11, TMEM35A, BEST3, ATP11A, PTCH2, HMGA2, RBMS3, RNASE4, RHEBL1, PDE4A, ACSL5, CREB3L1, APOD, CA4, CYB5D2, TMEM125, SPINK1, CA10, ZWINT, ARSD, STK32A, LYPD2, STX1A, CXCL9, TMEM63A, QSOX1, POP4, CD177, SVIP, ALPL, WNK3, FLT1, ATXN7, LRRC20, AREG, GPR12, LRRN3, CP, LSAMP, FHL1, WWC1, DYNLT5, SERPINA1, MUC3A, GPR176, RHOBTB2, SYP, TMEM150A, TNFRSF19, CPLX1, PID1, PLCB4, CHRNA1, SPAG11B, REPS2, KDM3A, PAGE1, SLC16A4, LRRC36, CFB, DST, GSPT2, CHN1, CCDC110, TUBA1B, TMPRSS11A, SOWAHC, PCSK2, VDAC3, KATNAL2, KIF5C, CLDN12, SYT2, ROS1, HOXB2, GLI2, ULK4, KBTBD12, MXRA5, VSIG2, IL36G, DRD2, IL17RB, GFRA3, CYP2B6, ANG, CEACAM5, SLITRK2, MVB12B, EDNRA, PLA2G12B, FGFBP2, KRT6C, PLEKHA6, GRM7, CIT, ST3GAL5, IRS2, OLIG1, NDNF, TMEM92, EID3, CFI, MEGF11, FSTL1, BNC1, PCDH8, LPCAT1, PNMA1, LIPH, ZNF385B, SRRM4, ATL1, KCNK17, MME, IL32, KCNK5, CEACAM6, RAB17, TAGLN, SFTPB, C2, ZNF423, ENPP4, IL4I1, KLC3, ABCC6, SULT1A2, ZMAT1, RHPN1, SPRR2F, GAD1, CCDC170, FBP1, ZMAT4, SACK1F, PROM1, CNMD, ZNF467, SFTPD, PLCL2, SLIT1, COPZ2, RNF157, MARCHF9, DHRS9, NKX2-1, CLDN20, DYDC2, TRABD2A, DRAM1

Column: 13073_2022_1089_MOESM2_ESM.xlsx-Table_S2-Table_S2_Differentially_expressed_genes_during_tumorigenesis
Genes (290): DUOX1, DLGAP5, FRMD6, GPR37, DSG3, COL17A1, AURKB, CTHRC1, PLAT, CDKN2A, NUSAP1, CA2, HP, ZG16B, CXCL14, AIM2, COL6A2, EZH2, MMD, LGI3, BPIFB1, CDCA7, ASPM, HABP2, SERPINE1, AKR1B1, CDCA4, CALD1, FSCN1, HOMER3, NUF2, C11orf96, CENPF, NICOL1, PPP1R14D, COXFA4L3, RASGRF1, PCP4, STON2, IFI44L, EDNRB, GRB10, IGF2BP3, GLB1L3, CD109, CA9, NCAPH, ADAM8, PLA2G4F, ZNF385B, NQO1, CXCL10, MXRA8, P3H2, BIRC5, MARCKSL1, ZBTB16, CYP24A1, HOXC10, CD163L1, ETV4, SPTSSB, KRT6A, BAG2, TPX2, UCHL1, CCNB1, NGEF, RBP1, OSR2, COL1A2, ORC6, FOXM1, ELAPOR2, SNCG, HPGD, SPP1, NMU, MEX3A, HS6ST2, MMP9, AGT, CLDN18, AFF3, PEBP4, WIF1, SLC46A2, CRYAB, ANLN, AADAC, DBN1, CACNA2D2, LYPD3, S100A9, STMN3, SYT1, NETO2, OAS3, STMN1, EPHB2, PCSK1N, COLEC12, GINS2, COL18A1, SLC2A1, P2RY6, PPP1R14A, CENPE, MKI67, CPE, S100A8, PRC1, CDA, CPB2, ABCA3, UBE2T, SFTPC, SLPI, SPON2, TNNI3, CDCA8, CCNB2, KRT16, CD36, GINS1, TNNT1, COL1A1, DUOXA1, TOP2A, RRM2, SCN1A, WFDC3, CCDC141, PRSS3, LIMD2, CCNE2, ECM1, LPL, IL6, TPM2, DMBT1, CST6, GKN2, PLTP, PRR11, SCGB3A1, DST, KNTC1, ANXA2R, ALDH1A1, MUCL3, MX2, TNNC2, MAP7D2, CSF3, TACC3, CXCL3, PRKCQ, CEACAM5, HOXB3, VCAN, CDC45, MEST, IFI27, FABP4, ATP10B, TMPRSS11E, HHLA2, CEP55, SFTPA2, CCL20, SFTPA1, EREG, TGFBI, CLSPN, KIF4A, AMIGO2, VOPP1, UBE2C, KCNJ8, SERPINE2, CFAP251, PIP5K1B, CRABP2, PLAU, PID1, MAP1B, KCNMB4, LGR4, PCDH9, TUBB3, NDC80, SACK1A, AHNAK2, MROH6, RAMP1, LYPD1, IFI6, F11, MAD2L1, PGC, CENPW, SRPX2, C4BPA, CDH11, NECAB1, TMEM163, PXDN, ISG15, IFIT1, CLEC2B, SEMA3A, NEURL1B, MSMB, DLL3, CPVL, CREB5, SFTPD, RARRES1, RNASEH2A, IGFBP2, CMTM3, NR2F1, FMO2, ERAP2, ASF1B, LGALS1, KRT80, PTPN22, GALNT14, ABCC3, CDKN3, UHRF1, LAMP3, KCNN4, IFITM10, CXCL2, BST2, LY6D, CACNB4, CHI3L2, F5, SELL, PBK, HES6, CRTAC1, HJURP, TRPM2, LAMA4, ACHE, VMO1, CYP2F1, FGF7, ACADL, GJB3, SLCO4A1, HMMR, TCEAL2, SCGB1A1, SLCO2A1, RPL39L, SPINK1, MMP13, HORMAD1, MYBL2, HOXB7, ACOXL, CDCA5, TROAP, CDCA3, CSF3R, CDC6, F12, TIMP3, CAMK2N1, TTN, LRP2, OAS1, CDC20, NPW, KIF2C, SERPINB3, ALKAL2, MUC21, RAD51AP1, TNFRSF18, QPCT, CEACAM6, LYZ, HMGA2

Column: 13073_2022_1089_MOESM2_ESM.xlsx-Table_S3-Table_S3_Differentially_expressed_genes_among_normal_epithelial_cells_ADC-based_single-lineage_tumor_cells_and_combined_mixed-lineage_tumor_cells
Genes (302): CFAP251, TRAM1, CXCL14, CLDN2, ECM1, YWHAZ, SGMS2, KRT6A, GDF15, STAT3, PEBP1, SLC7A2, DBI, LTF, TNFSF10, SCGB3A2, TMEM243, ENY2, TNC, SNX25, MUC13, ID1, SERPINA3, CEACAM5, CYB5A, ADGRF5, SLC46A2, CST4, F3, AKR1C1, POLR2K, CSTA, ALOX15B, ATP11A, NDUFB9, CYP2B6, AHNAK2, FABP5, VEPH1, SOX2, DDIT4, AQP1, NNMT, KRT15, SUSD2, ETS2, DUOX1, PTPN1, EPAS1, HSPB1, ZNF706, COX6C, AKR1C2, CHGB, POLR2F, WSB1, FMO2, TAGLN2, DMBT1, CHP1, TCIM, UCHL1, STMN1, CPB2, TGM2, ETNK1, IFI16, SLC16A7, PIGR, DLC1, TACC1, SDR16C5, OS9, C2, SOCS2, ELOC, TPT1, SCGB3A1, CD177, MSMB, OCLN, XBP1, CHCHD2, PKM, CEBPD, LGI3, CYP2F1, LYZ, LCN2, PCP4, P3H2, SFTPA1, NDRG1, EFNA1, RGS16, DCTN2, TACC2, SFTPA2, ITGB4, MAOA, FMO5, CALD1, VSTM2L, CSF3R, TPM2, CAT, SFTA2, RAD21, CTSD, ZDHHC3, MUC1, CTSC, F5, TNNC2, AKR1B1, AK1, GNS, LDLR, CXCL17, IFI6, KRT16, CTSH, CSF3, SOD2, CLU, TSC22D1, LY6D, LPL, LRRK2, ALPL, ELAPOR2, IDI1, NR4A1, PEBP4, MDK, SERPINA1, LIMA1, CA2, PLA2G1B, NEDD9, ETV5, RPL30, ARFGEF3, DST, CYP4B1, SPINK1, CFH, FN1, FASN, QSOX1, MT1E, WNK1, CYP51A1, PDE4D, CADM1, GSTA1, ABCA3, AQP3, NEDD4L, CCL2, STEAP4, MT1X, ALDH1A1, PTPN13, AQP4, SELENBP1, MARCKS, RPS4Y1, TGFBI, UQCRB, CXCL2, CST6, C11orf96, SERP1, S100A9, TXNDC17, S100A8, CRABP2, MFSD2A, AKAP13, SLPI, CXCL3, NAPSA, EMP1, FOLR1, SLC34A2, PMM1, OCIAD2, COL1A1, CEACAM6, IGLL5, S100A2, MAL2, MAP1B, ZNF385B, HP, TMEM123, ID2, MUC4, C1orf116, CD109, TFCP2L1, IFI27, COL18A1, MSMO1, CCDC141, HHIP, RAMP1, FGGY, CHI3L2, RNASE1, SDC4, SLC39A8, PARM1, FABP3, SAT1, ANXA2, SFTPB, MX1, CP, GLS, CPM, FLRT3, TFPI, TTN, JPT1, CRIP2, RAC1, DUOXA1, TUBB3, RASD1, MT2A, GAPDH, CPE, CD36, KLK11, PDLIM3, TPPP3, CRTAC1, SLC22A31, NUPR1, S100A4, ACSL4, PCSK1N, NFKBIA, DHCR24, C3, KCNMB4, RHOBTB2, SLC27A3, CCL20, PGC, LAMP3, VAMP5, FRMD4B, KRT19, CST2, MARCKSL1, TFF3, TSFM, SLC2A1, SEC61G, CPD, DRAM1, PLAU, SYNE1, ODC1, MUC21, DAZAP2, PERP, CACNA2D2, SPRR1B, ZFP36, LAPTM4B, CDK4, TMEM125, PABPC1, ATP13A4, ASAH1, COX14, TMEM245, TIMP3, HSD17B4, NPC2, MRPS6, HSP90AA1, LACTB2, TMBIM6, PARP14, CLDN3, FXYD3, SINHCAF, SFTPD, C4BPA, KRT17, LGALS1, HHLA2, GPR160, SECISBP2L, BPIFA1, SNX30, ASPH

Column: 13073_2022_1089_MOESM5_ESM.xlsx-down-regulated_genes-Table_S5_Differentially_expressed_genes_between_siAKR1B1_and_NC_samples_Down_regulated_genes_in_siAKR1B1_samples
Caption: and 473 downregulated genes (fold change (siAKR1B1 versus NC) > 2, p value < 10−1**5**  Additional file 5: Table S5. Differentially expressed genes between siAKR1B1 and NC samples
Genes (469): TMEM158, ATP13A2, SEMA7A, C21orf91, YTHDF3, POLQ, CLN6, SEPTIN11, SMIM3, RC3H2, KLHL42, IMPDH1, NEMP1, STS, PARP12, RPRD1B, DIPK2A, SEMA4C, GNB4, TIA1, YARS1, KCTD2, EMSY, MADD, RPSA2, ATG9A, PAQR3, NPBWR1, PITPNB, GYG1, PIKFYVE, DENND6A, ALG12, IGBP1, MRPL34, EDEM2, PDK4, NEDD8, YEATS4, PCYOX1, SLC10A3, NFKB1, CMTM3, FZD7, FAM168A, PFKFB4, WSB2, UGCG, RAP2A, GJB3, CARNMT1, ILRUN, KIF15, DUSP5, ATP6V0B, MET, AFAP1L2, OAT, MAP2K1, TTYH3, SQSTM1, FBXO41, FAM117B, STC2, LRRC1, SLC38A9, MBOAT1, PM20D2, EYA4, ZDHHC21, WDFY1, TRMT13, RAB40C, FAM222B, IGSF3, LIF, LDLRAP1, RAP1GDS1, PRORP, ZNF329, AP1AR, BCL2L13, SMARCA4, CHML, MYCBP2, RAB8A, HEG1, DSCC1, CEMIP2, FAM171B, ATP2B1, NOP10, GALNT11, CHFR, PITPNM1, PNRC2, EEF2, PIAS1, VPS25, EXOSC2, RCOR1, SEC14L2, FOSL1, CERS6, IRS2, IL1RAP, EXO1, TMEM181, REV3L, SFXN3, TMEM132A, RIOK3, ITGB4, STT3A, CLSPN, CDCP1, CDC50B, SLC35E1, EGFL7, SLC48A1, PFKFB3, TATDN2, CLCN4, ATP2B4, EVI2B, FBXL14, DPAGT1, SATB2, DSEL, DUSP12, SNRNP25, NAB1, FBXO46, METTL4, S1PR3, LRBA, SLCO2A1, TMTC2, ARF3, SRCAP, TSPAN4, NFATC3, TSPAN14, CCND1, TMEM63B, MYD88, ENO2, MCM5, MLLT1, NCKIPSD, BSDC1, MTA2, POGLUT3, ZNF511, RPL14, PLEKHG4, MAPK1, ST6GALNAC4, LYRM1, COPS7B, SLBP, SRD5A1, TRAM2, PMPCA, SORD, KIAA1549, TPI1, NDUFAF3, SLC43A3, HMOX1, SPRED1, ARHGAP1, RPSA, LEMD2, SLC16A3, TMTC4, LANCL1, CSF2, PROM2, EDN2, SLC2A1, MMP13, MED21, QPCT, DCAF11, MASTL, ADIPOR2, WRAP53, CANT1, PDLIM4, NOTCH1, IGF2BP3, SDF2, PRDM8, KLHL2, NAA60, TCF19, TMEM160, KIF14, FRMD6, ABCC1, TNFRSF10B, ATP13A3, ARID3B, SLC39A8, NDFIP2, ARHGAP42, MLX, CDC42, FHL1, PXK, STING1, AHCYL1, SLC29A1, CCSAP, IL23A, RBMXL1, BLTP2, MITF, RRN3, YWHAZ, BAG2, ADAT1, PPP1R8, NDST1, SLC12A7, DESI2, TYRO3, ARPC1A, SLC25A10, USP3, MGST3, SUV39H1, TGFBI, ATP6V0A2, SLC25A22, ARFIP2, ST6GALNAC6, GDE1, CDC42SE2, RRAS2, IQSEC1, ANTXR2, STIM2, PAPOLG, RAPGEF6, CXorf38, GIT1, TRAF1, STAC, MMD, PTEN, FOXD1, NUP58, ADAM8, RAI14, WDFY3, KITLG, TRIM14, TLCD4, PORCN, AXL, LNPK, PLAT, STIMATE, IQGAP3, TIMP2, PLEKHA3, ELOVL6, STARD7, EVC, PPP4R3A, DONSON, UBE2S, APPL1, NDC1, ADAP1, TOR1B, STRN3, PIEZO1, S100A3, USP6NL, TNS4, ORC6, CNOT6, GOT2, TMEM43, UBA2, CD82, MICB, LACC1, ECSIT, THBS1, UBE2G2, GPATCH11, NDEL1, MXRA8, OCRL, TCEAL4, CSF1, CCNE1, RNF166, BCAS2, SLC41A1, SNAP23, MDH2, SLCO4A1, PRPS2, KIF5B, ASAP1, ITGA2, STC1, TMEM106C, IFIT2, HIF1A, HK2, ANGPTL4, SLC9A7, H2AX, ECE1, MAP7D3, SLC16A2, ZDHHC13, DDX1, PHF5A, G0S2, CASP3, LASP1, ERO1B, NAV1, REPS2, MRPL18, ELF4, TSPO, HMGA2, ALKBH5, ELMO2, DUSP7, RADX, HIVEP2, BIRC2, CHD9, CERK, CDC45, KDM1B, ANTXR1, ANGPTL2, DUSP4, DDX41, ATRAID, SLC20A1, TTL, INAVA, CAPZA1, NDRG1, SUCLG2, ARPC1B, RASSF3, CHUK, CTBP1, SERTAD2, SMIM13, CEP120, VLDLR, BMPR2, TBC1D13, BRWD3, QSER1, RTKN2, TAF13, RAB31, SPG21, SLC36A1, CEMIP, PDPR, KIF5C, PPIB, SLC26A2, ADGRG6, AKR1B1, KCNS3, ABCA1, ANKH, SRC, KIF18B, TMED3, SDF4, C11orf68, CTBP2, SDHD, BPNT2, STK4, OAS3, YDJC, IFITM2, TMTC3, TMEM123, FAS, NHP2, CDK2, RNFT1, SGCB, TMEM64, CDCA4, ATP7A, KPNA3, VCAN, ACADSB, STAMBP, CAMSAP2, TMEM263, FERMT1, LBR, MAST4, NTAN1, PIK3CB, TXNDC11, PHAF1, RAB3B, IFIT3, HPS5, NAT10, MTFR1, ETV1, KDM7A, HEBP1, ORMDL1, SPRED2, PTH2R, KCTD20, MRPS27, GJA1, SLC2A8, ETV5, DBF4B, FBXW2, SLC35D2, PIP4K2A, CHTF8, PSMD10, C5orf22, F3, PTPN3, PTHLH, ARL13B, TBC1D8, IFITM3, RPS6KA1, IL33R, TNFRSF10D, IFT56, NCAPD3, P4HA1, WWTR1, RAD51, SERPINE1, TNFRSF21, CHSY1, PFKP, GID4, DCTD, LOX, TTC19, TYK2, PALS1, WDR62, SLC30A9, UBR3, BNIP3

Column: 13073_2022_1089_MOESM5_ESM.xlsx-up-regulated_genes-Table_S5_Differentially_expressed_genes_between_siAKR1B1_and_NC_samples_Up_regulated_genes_in_siAKR1B1_samples
Caption: and 473 downregulated genes (fold change (siAKR1B1 versus NC) > 2, p value < 10−1**5**  Additional file 5: Table S5. Differentially expressed genes between siAKR1B1 and NC samples
Genes (140): CCDC32, MESD, H2BC5, RPS6KA3, NES, STX12, PRAME, ELF3, GOLGA2, TEF, MUC1, PLEKHA1, DOT1L, ENSA, AQP3, FILIP1L, RPL26L1, NHLRC3, MTRES1, CLEC7A, CTSB, RAD23A, LONP2, ZNF84, BICD2, ENPP5, MRFAP1, CHMP6, NOLC1, CEBPD, NEDD9, ISCA1, DZIP3, BFSP1, ZSCAN29, NEFH, EPB41L1, PRDX4, CPM, CTTN, LAMA4, NAALADL2, SMIM14, NHSL3, G3BP2, GNPDA1, ZNF664, TRIB1, CTPS2, CACNG4, CEACAM6, ZNF12, BDH2, PRMT6, DDAH2, RCC1L, DENND3, NIPSNAP1, ZW10, ZNF91, MAZ, PAFAH1B2, GATM, ZNF721, PLEKHA7, LMTK3, FOXP4, ZNF629, FAM114A1, TMEM141, RNF170, SIRT5, MEX3D, CD164, OGFR, ZC3H4, PGM2L1, SNUPN, ZBTB4, DNAJC6, ZCCHC3, MPZL2, CIRSR, PERP, ELFN2, TRPS1, NTN4, MPP7, BCAS1, PELI1, SKA2, HABP4, ARHGAP18, DENND1B, CLIP1, PTER, MPZL3, DBP, ZFYVE21, CASP7, C3orf52, RAC1, DDAH1, ME1, PER3, SPTBN2, KRT4, ACVR1C, HSDL2, KDM2A, THAP12, PPARG, FBXL17, IFT27, CAPS, SAT1, COL5A2, AMOTL1, PGGHG, TOMM22, ZNF652, TPM4, ACP3, PLA2G12A, STAT4, SHLD2, MAML2, YWHAG, COLEC11, C1orf21, LIPH, SDC4, CYP1B1, GPNMB, PPP1R3C, PPP1R14B, CHST14, INSIG1, SYTL5, RBM47
